Paper: PMC8493006
Source: Rummagene, which extracts columns of genes from supplementary tables. Genes are given as human symbols even where the study used another organism, and not in the table's order.

Column: ppa-15-2231.nxml--No
Caption: had comorbidities and four had tophi. The characteristics of the patients are shown in **Table 1**  Characteristics of PatientsG1G2G3G4G5G6G7G8G9G10
Genes (6): GPANK1, CLIC1, C6orf47, PRB3, BAG6, MSH5
